Paper: PMC3341869
Source: Rummagene, which extracts columns of genes from supplementary tables. Genes are given as human symbols even where the study used another organism, and not in the table's order.

Column: bjc2012130a.nxml--Unnamed_1
Caption: targets involved in cell adhesion, extracellular matrix (ECM) proteins, cell growth, and cell motility (**Table 2**)  Effect of PPARγ on its downstream gene expression profiles of cancer metastasis pathways in HCC cell linesCDH1SYKTIMP3MMP9MMP13HPA, HPSEHGFRB1
Genes (7): RB1, TIMP3, MMP13, SYK, CDH1, HGF, MMP9
